Gene lists read by software from the paper's tables and supplementary files (Rummagene). Names were converted to human gene symbols, whatever the organism studied; row order is not kept.

Genes (282): ACSM4 AEBP2 AKAP1 AKAP3 AKAP4 AKT1 ALDH1A1 ALDH1A2 AMH AMHR2 AMN1 ANKRD26 ASCL1 ATE1 AXL BBS1 BBS10 BBS12 BBS2 BBS4 BBS7 BBS9 BDNF BMAL2 BMP2 BMP4 BMP7 BPIFB4 C2CD5 CACNA1B CADM2 CAPRIN2 CASR CCDC141 CCDC91 CCK CCKAR CGA CHAT CHD7 CMAS CNTN2 CRY1 CRY2 CTXN3 CXCL12 CXCR4 DCAF17 DCC DHH DLX1 DLX2 DLX5 DMXL2 DUSP6 EBF2 EDN1 EDNRB EFNA5 EGF EGFR EGR1 EMX1 EMX2 EPHA5 ERBB4 ERGIC2 ETFBKMT ETNK1 FAR2 FEZF1 FGF1 FGF10 FGF11 FGF12 FGF13 FGF14 FGF16 FGF17 FGF18 FGF19 FGF2 FGF20 FGF21 FGF22 FGF3 FGF4 FGF5 FGF6 FGF7 FGF8 FGF9 FGFR1 FGFR1OP2 FGFR2 FGFR3 FLRT3 FOXH1 FSHB FSTL5 GABBR1 GADL1 GAL GALR1 GALR2 GALR3 GAP43 GATA2 GATA3 GATA4 GDF1 GDNF GH1 GHR GHSR GLI1 GLI2 GLI3 GNRH1 GNRHR GPRIN2 GPX6 GRIN1 GSTM1 H3-5 HCRT HCRTR1 HESX1 HFE HGF HS6ST1 IFT57 IGF1 IGF1R IGFALS IGSF1 IGSF10 INTS13 IPO8 ITGB1 JAG1 KCNK9 KCTD11 KISS1 KISS1R KLF6 KLF7 KLHL42 LEP LEPR LHB LHX3 LHX4 LHX5 LIF LRP8 MANSC4 MAP1A MAPK14 MASTL MCMBP MED21 MEIS1 MEOX1 MET MKRN3 MRPS35 MSX1 MSX2 MTOR MYCN NCAM1 NDN NEUROD1 NEUROG2 NF1 NODAL NOS1 NOTCH1 NR5A1 NRP1 NRP2 NSMCE4A NTN1 OBP2B OMP OTX2 OVCH1 PALM2AKAP2 PAX6 PAX7 PCDH8 PCSK1 PDE3A PENK PITX2 PKNOX1 PKNOX2 PLEKHA5 PLPP4 PLXNA1 PLXNB1 PNPLA6 POLR3A POLR3B POMC POU1F1 POU3F1 POU3F2 POU5F1 PPFIBP1 PROK2 PROKR1 PROKR2 PTCH1 PTCH2 PTHLH RD3 RELN REP15 RNF216 ROBO3 RTP1 RTP2 RUNX1 RUNX2 RUNX3 SDR16C5 SEC14L3 SEC23IP SEMA3A SEMA3E SEMA4D SEMA7A SFRP1 SFRP5 SH2D3C SHH SINHCAF SIX3 SIX6 SLC17A6 SLCO1C1 SLIT2 SMAD3 SMAD4 SMAD5 SMO SOX10 SOX3 SP8 SPRY2 SPRY4 ST8SIA1 STIL STK38L STMN1 STS SUFU SYCP1 TAC1 TAC3 TACR3 TBR1 TBX2 TGFB1 TLE4 TLE5 TM7SF3 TMTC1 TRAPPC9 TRIM25 TSPAN11 TUBB2A TUBB2B TUBB3 TYRO3 UMODL1 WDR11 WNT11 YME1L1 ZNF423
Column: 439_2020_2148_MOESM2_ESM.docx-0-Unnamed_0
Caption: Supplementary file2 (DOCX 38 kb)

Genes (13): AMH AMHR2 ANOS1 FGFR1 GLI3 GNRHR KISS1R MASTL NOTCH1 PDE3A PROKR2 SPRY4 TACR3
Column: 439_2020_Article_2148.nxml--Gene_name
Caption: variants of unknown significance (VUSs) (Patient IDs: 10, 29 and 31). In addition, in 1**4**  Variants identified by targeted NGS panel in 38 CHH probandsTotalPROKR2AMHp.Asp1037AsnFGFR1p.Pro566SerPDE3AANOS1GNRHRGLI3p.Ser1107PheNOTCH1MASTLp.His83Prop.Asn53Ilep.Gly234Aspp.Leu291PheTACR3AMHR2KISS1RSPRY4p.Arg254Prop.Pro388Leu

Genes (40): AMH AMHR2 AMN1 ANOS1 AXL CCKBR CDH7 CRY1 CXCR4 DUSP6 FGF13 FGF17 FGF8 FGFR1 FLRT3 FSHB GAP43 GLI3 GNRH1 GNRHR IL17RD JAG1 KISS1 KISS1R LHB MASTL NOS1 NOTCH1 NRP2 NSMF PDE3A PLEKHA5 PROKR2 RD3 SEMA3A SPRY4 TAC3 TACR3 TRAPPC9 TSPAN11
Column: 439_2020_Article_2148.nxml--Ensembl_gene_ID

Paper: PMC7864839
